Paper: PMC10566539
Gene lists read by software from the paper's tables and supplementary files (Rummagene). Names were converted to human gene symbols, whatever the organism studied; row order is not kept.

Column: baad066.nxml--EOD
Caption: **Table 1**  Genes associated with the rare diseases and regulated by microRNAsAIFM1COX10DMPKDNM2ISCUMFN2MPC1NDUFA10PDHBPDHXSLC25A1SLC25A12TAZUQCC2
Genes (13): APP ATXN1 CSF1R DNMT1 GRN HTT ITM2B MAPT NOTCH3 PRNP PSEN1 TARDBP TBK1

Column: baad066.nxml--GFEC
Caption: **Table 1**  Genes associated with the rare diseases and regulated by microRNAsAIFM1COX10DMPKDNM2ISCUMFN2MPC1NDUFA10PDHBPDHXSLC25A1SLC25A12TAZUQCC2
Genes (16): BLM BRCA2 CBL CDKN1C FANCA FGFR3 HMGA2 IGF1 IGF1R IGF2 KRAS OBSL1 PIK3R1 PTPN11 SOS1 UBE2T

Column: baad066.nxml--Mitochondrial_disorders
Caption: **Table 1**  Genes associated with the rare diseases and regulated by microRNAsAIFM1COX10DMPKDNM2ISCUMFN2MPC1NDUFA10PDHBPDHXSLC25A1SLC25A12TAZUQCC2
Genes (13): AIFM1 COX10 DMPK DNM2 ISCU MFN2 MPC1 NDUFA10 PDHB PDHX SLC25A1 SLC25A12 UQCC2
